Paper: PMC11375224
Source: Rummagene, which extracts columns of genes from supplementary tables. Genes are given as human symbols even where the study used another organism, and not in the table's order.

Column: 41467_2024_51884_MOESM5_ESM.xlsx-upregulated_CBD-Unnamed_1
Genes (5): CHST2, MT1E, MT1X, MT2A, SLC3A2
